Paper: PMC8026102
Source: Rummagene, which extracts columns of genes from supplementary tables. Genes are given as human symbols even where the study used another organism, and not in the table's order.

Column: v1.xml-Table_1-Unnamed_0
Genes (5): FOCAD, MTAP, IFNA1, MLLT3, SLC24A2
